Gene lists read by software from the paper's tables and supplementary files (Rummagene). Names were converted to human gene symbols, whatever the organism studied; row order is not kept.

Genes (7): NLRC4 NLRP2 NLRP3 NLRC5 NLRP12 NLRP6 NLRP1
Column: nutrients-13-02409.nxml--Gene
Caption: Mix and TaqMan Gene Expression Assays were used (Thermo Fisher Scientific, Waltham, MA, USA) (**Table 1**)  List of the gene expression assaysPpia (cyclophilin)IL-1βNLRP1NLRP2NLRP3NLRP6NLRP12NLRC4NLRC5AR2aAR2bAR3

Paper: PMC8308523
